Paper: PMC13336031
Gene lists read by software from the paper's tables and supplementary files (Rummagene). Names were converted to human gene symbols, whatever the organism studied; row order is not kept.

Column: ADVS-13-e23088-s002.xlsx-Table_S2_p53_peaks_DMSO-Gene_Name
Genes (1310): RFX7, NEDD1, PRMT3, WDR19, TRIM55, QRFP, OSBP2, ZNF692, IL21R, FMC1, ETAA1, ZNF609, CYB5R1, CDX1, PGGHG, CDC50A, IZUMO1R, RUNX3, GARIN6, PRKCE, CAMK2G, NAPG, UBP1, CNIH3, ETV5, NRP2, ABO, YJU2B, HOPX, BET1, SRC, CLEC2A, SLC38A11, TMEM14C, USP9Y, NEFL, GCC2, KCMF1, INSYN2B, PRMT2, LOXL4, MYO5C, NIPBL, DMD, DLG2, EPHA4, ZNF337, PDGFC, KYNU, FGF2, THNSL2, MYEOV, NTRK2, FBXO16, TRANK1, PLCD3, GALNT7, DDX10, PPARGC1B, KCNJ12, PFKM, TMEM160, NCOR2, ZNF165, ASB1, AURKAIP1, DCT, PIAS2, IGFL3, RNLS, GALNT17, CELA3B, PASD1, ADCY9, PRAG1, WSB1, ZSCAN10, BBS9, ATG4A, ANKRD2, PLAC8, INPP5D, ADSL, NACA2, ENKUR, NTM, FRMD4A, MPLKIP, NTN1, NRXN3, PAFAH2, NHS, DENND2D, ACY3, CCDC18, MSL2, IQCM, TSNARE1, LIMK2, RGS6, NOS1AP, SNX12, DYRK1A, ZMIZ1, GPR26, HS3ST4, AKAP10, PLEKHG4B, FADS1, KCTD12, INSIG2, EDDM3A, FCAMR, RTN4, PLAAT4, XYLT1, LHCGR, MTF2, OC90, BBS12, GPR155, TAFA2, RPS19, NPAS4, CFAP54, STAT3, CACHD1, ENGASE, KPNA1, NIPAL3, TCOF1, CEP152, RBM14, FSTL5, CHAC2, ABCB9, WFS1, KANK2, LHX8, UBC, FOXA1, BBS1, GABBR2, MKLN1, PLCG2, NR1I2, TCF23, LRRN3, ROR2, KIF2A, SNTA1, EIF2D, NTPCR, SCAF11, NAPA, CYP26A1, IRX1, PIK3C2G, EPS8L3, ALCAM, SDAD1, MRPS23, EVC, SAC3D1, OR4D9, INHBE, MRPS10, IL1A, PPFIBP1, TRAF4, DNMBP, CSNK1E, DUOX2, ALKAL1, SLC25A13, TMEM117, CBX2, ACKR3, LITAF, RCN1, POLG, TBPL2, PIDD1, GPD1L, LMNTD1, DYNLT1, NEURL1B, INTS12, CCDC158, NF2, UBAC2, ECT2, PXDN, CDH11, ZNF521, SEC11A, ADAMTS9, FOSL1, GRB7, ZC3H7A, INPP5B, ESR1, CDC42EP4, ATG13, SBF1, FGF1, JRK, SFN, TRIM35, SDK2, AEN, IER5, DPP9, PANK2, AVPR1A, CABLES1, TSPAN9, FOXP1, SNX7, IMPDH1, RPS27L, CD83, KATNIP, IL22RA1, NUAK1, FHIP1A, CTXND1, MED23, FBXW7, NEXN, ZNF410, CELA3A, CD109, ORM1, MAPKAP1, VAV2, PTER, CEACAM1, CD46, THBS1, ITGA2, SH2D4A, ASCC1, CFAP418, KRCC1, LRRC4C, DESI2, BCAR3, RFX1, FAM107B, C2CD3, TRIAP1, LCE1E, ZNF436, CDC7, OSBPL8, ZNF148, PSTPIP2, ORAI3, FOXS1, ZNF365, TEX14, ERCC6L2, EPAS1, MED13, LPIN2, SPMIP3, TUBB6, ALDH3A1, USP48, CYP3A7, CAMK2D, LHFPL2, HYCC1, FMN1, AK3, NSMAF, ATP2A2, SYT8, FERMT1, STEAP3, GNGT2, NDST4, PTK2, PCNA, PRKAG2, ICAM2, LALBA, CERS6, FBLN1, ETNK1, ZNF219, SACK1A, HUS1B, CARD11, SLC20A2, PPP1R3B, MECOM, RFLNA, HHIPL2, UBE3D, GDF15, BIRC3, OR52K2, MDM2, AP5M1, NTNG1, ANKRD28, UPP2, JADE3, ARL6IP6, AKT2, ZCCHC10, SLC44A1, LRP3, TERF1, KMT5C, C5orf63, PCARE, UTP3, DHRS3, CPA2, ZNF79, MID1, SLC28A3, CCNG2, RPS7, WDR11, LUC7L2, LRRC53, FBXL17, CPSF4, RAB4A, HSPB3, KLRG1, NBPF20, HCRTR2, GRPEL2, SSUH2, ZNF596, PUM1, TFEC, EXOC2, SPATA31D1, PLSCR5, KNL1, PARD3B, TLL1, DCAKD, RGPD1, VWCE, ZNF408, B4GALT7, DLC1, EBI3, EDA2R, UBA5, TOB1, CYYR1, HS6ST2, ADRA2B, STK10, PSMA3, ITM2C, NLGN4Y, CP, SIPA1L1, PRDM1, COX16, AGTPBP1, SPMIP10, AMN, IL22RA2, CLRN3, BMPER, CDH13, MBL2, ASXL3, ESRP1, METTL8, ZNF524, CDC42SE2, C11orf96, EQTN, GPX8, LIN28A, PHPT1, CIMAP3, MGME1, STRN, ARPP19, SPOCK3, MAST3, AMZ1, ITPR2, IL11, RGS12, HDGFL1, HERC5, EMC2, CMAS, SERTAD1, SERTAD2, ZMAT3, SLC30A1, SPG11, CNOT2, WSCD1, BAZ1B, LGR6, KRT3, SPINDOC, DPYSL3, NR5A2, COG2, NKPD1, KLHL20, GLRA1, SPATA12, SUDS3, POFUT3, ANK1, CLDN1, BICD1, SEMA3C, ANP32D, OPRK1, PDE4D, AKR1B15, SMG8, ROBO1, DAB1, MROH2B, SFXN2, LGALS7, ELK3, METAP1, LCE5A, TRIM7, OTOP1, AFF3, WEE1, OSBPL3, MAP3K1, PLD6, ARID1A, B3GLCT, RASSF9, C1orf105, KLHL4, KALRN, ARHGAP21, BCL10, NUP210, ARAP2, YWHAQ, KPNA2, GJC3, HES2, YTHDC2, ERCC1, AADACL4, CSF1, DYM, BRAF, OR1M1, PLEKHG7, RAD52, NBPF3, IFNGR2, NRN1, CYFIP2, KIF5C, IL20RB, MSANTD1, GNG4, NHLRC1, MMADHC, CDKL2, KLHDC7A, MIDN, TPD52, LTA4H, GNAQ, PLA2G2F, CHMP6, FAM180B, HSP90AB1, BDKRB2, RFC3, IL23R, TBX18, RRM2B, HSPA4L, GBE1, CLIC6, GDI2, AK5, SYT16, SEC11C, GABPB2, NCEH1, CCDC196, DLGAP5, RASL11A, METTL15, HGFAC, PRSS12, TMEM68, SSR1, CCDC30, RANBP3L, CYP51A1, SAMHD1, PLN, KCNIP4, PPP1R12B, GPX1, MRPL44, MAMDC2, FAM162A, KANSL3, TNFSF8, STK11, SERPINE1, CBR4, FAM3A, CERS5, SVEP1, PJA2, SPR, RPS13, B4GALT6, PAPSS1, DCP1B, RCC2, SUMO4, SYT7, NRG1, IL19, SMURF1, HELLS, TBK1, SRP14, SSBP2, GPC6, ADAM21, CCDC124, ENC1, MSH6, NOSIP, FGD3, YBX3, SLC12A2, TTC6, SLC4A3, ABCA12, STK3, S100A2, ABTB3, ANKH, DDIT4, CENPU, H2AC12, SCGB2A1, TSPAN12, SBSPON, SLC26A7, STPG4, SESN2, JPH1, CCSER2, KIAA1217, MRPL27, ZNF423, CHCHD7, KCNK2, NXF1, CDH8, COA6, RBFOX3, MNAT1, HHAT, STX11, EDN2, IL34, SLA, CLUL1, FYRD1, CDIN1, TSGA10, GTF3C3, ANKUB1, KRTAP10-7, DCTN6, CDKAL1, TSFM, SNX13, ADRB2, AHNAK, PHLDA3, PSD2, ETV6, MSGN1, SEMA3A, TGFA, HEXD, HAAO, RHOBTB2, GARIN2, SRRD, CACNG3, SYT1, CLDN23, ERMP1, FAR1, PSG5, SOWAHB, TMEM217, CCDC149, PPDPFL, BCL2A1, RAB27B, POU5F1B, VWA8, SLURP2, ANKFN1, WT1, CD70, FHL2, CLEC18B, PI4K2A, PRELID2, REV3L, MN1, PPIAL4G, RORA, ZCCHC2, GRB10, CPHXL, ASTN2, TAB2, HAO1, NDUFS6, RGS8, SCN9A, DSE, KIF6, SYNE1, TBC1D9, DPYSL2, CEP112, TOB2, LOXHD1, STK17A, RIMS2, SPRY2, SGPP1, ATP6V0A4, AXL, DYRK3, CD22, B3GAT2, GNAT3, AJAP1, SMC3, JCAD, TMEM38B, TMOD3, ARHGAP24, NDUFAF8, LMNA, BTBD19, SPTSSA, PTPN14, DHX8, MAP3K20, SLC2A2, SMARCA1, CPSF1, LRP12, PCBP1, FER1L6, BCAS3, LDLRAD2, ADGRL1, TENT5A, RRAD, TLR3, RBMS1, KLHL38, MRPL49, WNT7A, C1S, LCA5, TAS1R1, ADORA2B, CRCP, WDFY2, RAB3GAP2, ACTB, PLXNB2, VXN, TMEM252, GPM6A, PSMA6, ZNF644, TACO1, FANCC, MTURN, LBX1, CDC14A, UBE2G2, ARHGEF3, PTGER4, OR13H1, EPM2A, MID1IP1, ABLIM2, RAD51C, MYO3B, SYT4, SHF, KRT76, R3HDM2, CUL3, NEDD4L, CARTPT, HEXIM1, PCBP2, MMP2, FST, FAM174A, GOLGB1, ARSJ, CDC42EP3, ABRA, MTFR1, HROB, TMEM41A, SMAD5, IL33, PLEK, SLC10A7, FBXO22, SLC16A7, HRCT1, SESN1, FRMPD4, VPS51, CDKN1A, SGIP1, MAD1L1, TKT, HTR4, PTPRH, CAPN2, MAST4, WDR74, SERBP1, SPATA18, DTWD1, KITLG, YKT6, RGS5, NT5DC4, TLE4, ATP12A, ICE1, GLT6D1, ETNPPL, UNCX, TAC3, UBAP2, ACKR4, UBE3B, E2F6, ESYT2, COL4A5, RTP1, MYL12B, TEX10, TYMS, MOB3A, BAIAP2L1, PHF14, FAH, CCDC54, POPDC2, RGS9, PTGFRN, EEF2K, TBX3, CAPS2, CSMD1, CDK5RAP1, GTF2B, NHERF1, OPRD1, GPHN, CRADD, CCNG1, DRAM1, FAT1, RPP38, GNAI1, PTBP3, SRSF5, TSC1, ARMH2, PCBP3, C6orf118, MS4A13, LAMP5, PLK2, GPR183, FUCA1, UBR5, C10orf88, BRF1, SIL1, MRGPRE, AVP, ANK3, BEND3, PHYHD1, METTL17, TOMM20L, ITGAM, CALML6, NCLN, CSF3R, HEPHL1, ELAVL2, SCGB1D4, BNC2, PDLIM1, PDP1, UBE2H, TIPE1, NLGN1, BLOC1S2, CXCR4, RHOC, MGARP, MRPL1, ATF3, UBE2V2, CPQ, KCNN4, ARHGAP6, KCNA5, ANKRD33B, CDAN1, ZBTB45, TMC3, CFAP90, NSMCE2, GTPBP1, MCHR2, XPC, GPR176, GSN, BCKDHB, EPHA2, SMIM38, DAO, TNFRSF10D, ANKRD7, TRIM38, KDM6A, ADARB1, KLF12, CUL1, HMGA2, NHLH2, ADD3, SLITRK1, SRSF3, NKAIN4, ZNF208, CNOT8, SLC25A3, LRATD1, FAM117B, CA10, GML, PALLD, OMG, TCF12, INO80, TRIM32, MTERF1, PARM1, TCF15, AGAP2, GRP, PMAIP1, SCHIP1, TEX50, DNAH11, GSE1, TRIM29, DACH1, PON3, FAM3C, OSBPL9, SAMD9, HIKESHI, CDCA7L, ELF3, DRAP1, TEX9, MEI4, GPR87, FA2H, SDHAF3, SASH1, FTH1, PLAC8L1, KSR2, ZNF81, GPC1, GLI1, ATOH7, DPH6, KCNMA1, PSD3, TMEM250, AEBP2, LRIG3, DDB2, NME1-NME2, IL1B, DISP1, USP49, FASN, RTL5, OAZ2, TUBB8, EIF1AD, KDM4C, HECTD4, CENPO, UNK, SHLD2, CYRIA, CCDC170, CPA1, CCN6, TM7SF3, GPR25, LRCH1, DHRS2, ZMYM2, CYSRT1, QTMAN, NSFL1C, MINK1, ELFN2, RUNX1, PADI4, GRAMD2A, ST6GAL1, ANKRD18B, ACBD6, C12orf57, KRT80, TBL1XR1, SMYD3, ASAP1, EGFLAM, RGMB, TAFA3, HAO2, ADAM30, CALD1, UGT2B7, EFCAB5, BBC3, NUFIP1, SLC7A10, GAREM1, COL9A3, PRPF40A, MGRN1, NUDT12, RCBTB1, DAPK1, SF3A3, GNA12, NEUROD6, MGAT3, CACNA1E, DMAP1, PDE4C, ASCC3, PTCHD4, ANKEF1, SYNDIG1, SOD1, SULT1C4, ATL1, ADRA1D, NPFFR2, FRS3, BBS2, VGLL4, BLTP3B, NPL, BAX, SLC9A8, SNAP47, SLC44A3, CBFA2T2, CBY2, TMT1A, GALK2, NCOA5, FAM13C, CD300LG, VANGL2, FRY, TMEM45A, ARID3A, DSCC1, MYBL1, GFPT1, TMEM184C, TRPV4, CALM1, IRAG2, MEP1B, HS1BP3, RAD23B, PDXK, ELAC2, GPR12, PHACTR4, FABP5, RPTN, ACTA2, MIER1, CEP68, NDUFS7, PLK3, PCMTD1, LRIG1, MOK, SOX4, NFIC, SLC38A4, PDE3A, RIPOR2, BTBD10, PRR5, TIFA, KCNK18, CEP85L, RNF144B, LZTS1, TRIB2, PTPRO, KLF4, APBB2, CMTM7, APOD, CTBS, HDAC9, CLECL1, RMI2, ID3, ANKRD50, MICALL1, POU3F4, COBL, STPG2, LZTS2, PTPN12, MBD6, SPACA9, RBBP5, PGF, PCNX1, APPL2, FERD3L, ANXA10, TRIP10, CSF2, H4C13, ATP2A1, RARB, BPNT2, KRT17, PTPRM, MDM4, ATAD2B, SKI, RPL38, GPBP1, GTF2E2, TMEM242, BTG2, AKAP13, INCENP, POLR2A, SLC25A45, PLD1, CFAP144, ZNF706, TUT1, ZIC3, IRF2BP2, NYAP2, JADE1, MFSD2A, GSG1L, DENND4A, KDM3B, GPR6, CDKL4, FBN2, C7, SEMA3E, NXNL2, NAV3, TRMT5, CLEC3A, MAST2, FOXK2, TIGAR, C17orf75, BNIP1, OR10AD1, NDUFAF6, PKN2, TRMT9B, PAX5, DHFR, TMEM163, WDR6, CCN2, ZC3H11B, TRIM22, CYTH1, MCHR1, ABCG8, ELAPOR1, VOPP1, NOVA1, APPBP2, ZPLD1, CCR7, RAB11A, MEX3B, TANC2, RAP2B, POLH, GIPC2, PURG, CXCL13, SCIN, SVIL, PIK3C3, EEA1, MTHFD1L, SPATA32, KAZN, AKAP6, ICOS, IP6K3, TWSG1, H2BC5, ESRRB, MBTD1, SNRPN, DST, SPRED2, CALM2, ITGB3BP, SERAC1, NAB2, SMARCD2, MCC, TRPC4, C17orf67, NAP1L1, PSD, RGS20, CSF1R, CDC42BPG, RIMKLA, EMB, FOXB1, GJD2, RNF121, PPP2R1B, RAF1, PHF20, BCL7A, JAG1, DSTYK, ST6GALNAC5, CFL1, KCNC2, EXT1, TRIM9, SPDL1, SFSWAP, PLPP4, ACSL3, FCHO2, PLXNA2, TLE1, TBCE, CCKAR, MAP1LC3C, MRPL16, KCNIP2, HIPK4, DMRTA2, ARHGAP22, MAP4K4, TGFBI, KAT2B, EFEMP1, TMEM260, ADAM19, IFT74, PPP4R3A, SLMAP, NT5M, SLC12A4, ATOSA, COX4I2, SUSD1, MPP7, POR, RMI1, CHL1, KLLN, RCL1, E2F3, ACSF3, COL11A1, GAS7, CD200R1L, CYP26B1, ACTBL2, RANBP6, GNA14, MELTF, CTNNB1, DPY19L4, PTP4A1, NSRP1, TIMM21, E2F7, ZBED11, OLIG3, PCNX2, CCND2, PAPOLG, SRSF8, PHF21B, ZNF791, FBLN2, IGFBP7, CCM2, RNF185, PDZD9, TRIM36, HS6ST1, CPEB4, FIGN, TRPS1, EIF3D, SLC47A1, SPDYC, PPM1D, TNNI1, FRMPD2, ZNF280D, IGBP1, TNFAIP8, NEO1, FAM110B, SACK1C, MTCL2, GADD45A, GRIP2, NCOA3, GFRA2, ANXA1, ACTR3B, PHLDA1, ADGRL2, ARHGEF10L, PLXNB1, ARF6, LYRM1, ACKR2, CBLC, RUNX2, EHF, MLIP, PRICKLE2, CRIPT, ZC3H12C, H2BC11

Column: ADVS-13-e23088-s002.xlsx-Table_S8_gene_of_Cluster_2-Gene_Synonym
Genes (1040): SNRNP40, HAUS1, MRGBP, MRPS18B, S1PR1, PHF5A, EHMT2, KLHL42, AKR1E2, N4BP2L2, CEP70, TCEANC2, TAB1, RCAN1, SHROOM1, LHX2, PPIF, NFKBIL1, TRIM47, PTPN9, TYW3, PRXL2C, WDR83, MEAF6, PGGT1B, CSNK1G2, SOCS2, ROR2, KIF24, CDC26, SMO, EMG1, GPR180, GRK2, DERL1, TBCE, ATG9A, TACO1, THYN1, NDC80, SMAD2, BRWD1, VPS54, SNRPD1, ALDH18A1, GLYCTK, FBXO17, MRPS18C, TMEM138, DHX35, DDX18, CSTF2, IL4R, SLC38A1, PRR12, CXXC5, ARMH3, TAF6, ELF4, RAB3IL1, RPL7L1, FBXO44, CTPS1, KPNB1, MTREX, MOV10, RBM26, PLK1, NUBP1, CMTM3, CIZ1, DUS3L, CCDC18, LCMT1, DPH5, STK39, CLOCK, ZNF22, INPPL1, EPC1, KRR1, EDN1, HSCB, BRCC3, RANGRF, SPOPL, CSN3, DTNBP1, MAP2, SANBR, ADCY9, BUB3, ABHD17C, EEF1E1, DSCC1, WDHD1, AP5M1, NFIB, NFIX, CD274, HMGN4, UTP25, AURKA, SNCAIP, DYNC2LI1, PLPP3, PGAP2, ZDHHC17, MB21D2, IKBKB, SHFL, DNPEP, CEP120, TDRD7, TRMT44, SEC62, SPC25, MEAK7, ZBTB12, PTRH1, FAF1, RUMY2, MLLT1, TMEM267, ZC3HC1, SPOP, LEF1, TP73, PDGFA, CC2D1A, PPAN, CBX1, SLC16A13, ARHGEF25, SLC29A1, POLR2M, IFT27, HIVEP2, STEEP1, FHL3, SMARCC2, WDFY1, CMTM1, FOXRED1, SLC39A7, PANK2, TOX2, MLX, EIF2AK1, BCL2L2, PSMG4, FXN, IFT81, ASB1, SNAI2, ARHGEF1, CDKN3, ABI2, VDAC3, PPM1H, FBP2, SCAMP1, SERTAD4, B3GNT5, NUDCD1, TBC1D9, AIFM1, DUSP22, ZMAT5, ZNF593, PRMT5, SLC11A2, MRPL47, PIMREG, TAFAZZIN, ANO7, NTHL1, CAP2, NFATC1, MMADHC, NT5C2, CCDC59, PRPSAP2, PDK2, AP5B1, ATG4C, GOLGA1, DDX19B, NAE1, TLR4, PPP1R35, ALG5, FAM168A, DHX15, PPP2R3C, ADAR, ATPSCKMT, FNDC3A, ACOT8, APOL6, LSM14A, BHLHE40, SF3B4, RNASEL, MRPL4, COIL, ZNF16, MCRS1, FAM110A, RBPJ, NAT14, GNAO1, HDAC2, POLI, MRPL1, CCZ1, FAM174A, ZNF248, SHLD2, MTCP1, FAM221A, ADSS2, NSRP1, ENTPD6, TRPS1, RGS19, FOXQ1, TTC5, CDK20, WASHC1, BOK, TRMT5, EXOSC1, MEIS2, RIPOR1, DGKD, VPS72, RHOQ, MCPH1, SMG6, OCLN, PARP8, THAP4, PRPF19, SLC35D2, NUP153, ABHD16A, COA4, RASA1, MPDZ, ZGRF1, BCAR3, EHD2, LPAR1, FEZ1, WDR46, KMT5B, TRABD, PHF21A, NARS2, RPGRIP1L, AMIGO2, STRN4, MRPL15, RPF2, ELP5, MYG1, POLK, CLCF1, STRN3, FPGT, HMSD, DLAT, ARL10, ZNF281, STX2, BCL2, JTB, FAIM, NR2C2AP, JADE2, SLC7A1, ZFYVE9, PFDN1, STK36, ECPAS, RFXANK, SQOR, PDCD2, ZBED1, RAD23B, GRP, CCNC, SGO1, EMC2, MARK1, TACC2, PMP22, DBN1, SPSB2, SKP2, IFRD2, POLR3D, MITF, CASP8, ELP4, KAZN, GPX8, ZNF692, NUDT3, PSMG3, SASH1, THRA, POLE2, DTD2, PNPLA6, ZNF444, DHX30, BCL7A, EFCAB14, ACP6, MEIS3, NOP14, MTFP1, BAP1, KYAT3, DMAC2, DUS2, GNAQ, DEPDC1, MRPS35, HIPK3, SLC50A1, IRX3, UTP11, GPRC5C, CHST10, HPS5, RPP30, SLC10A7, CEP78, TOR4A, PIBF1, ATG12, LRRC3, ZSCAN20, NUDT6, RPRD1B, TTLL5, TMEM234, DHFR2, NR2F6, CTBP1, SPACA6, PCGF6, SUV39H1, RAD51, UBE2C, PLEKHG5, VGLL3, ATXN7, DCAF15, TRIM38, GTSE1, PLEKHO1, SCAF11, IL15, SERPINB1, PMM2, RUMY1, CTNND1, ARPIN-AP3S2, ECT2, EVI2A, ULK4, CCNB2, STAMBPL1, WEE1, TUBG1, RRP15, HSF4, SMU1, RRP7A, DAGLA, RIMKLB, BRD7, TRIM16, SAMM50, WRNIP1, GLT8D1, MRPL18, NACC1, PHF8, AGO4, CBR3, PHF2, IL20RB, FOXL1, DNLZ, LIN9, CUTC, LDAH, SPATC1L, THUMPD2, ETAA1, PPP4R1, SLC25A32, CIBAR1, DTX3L, GRK3, ZNF521, POLRMT, PLSCR1, NMRK1, TASOR, DNAH14, NFATC2IP, PSRC1, DENND4B, CHD7, CAMKMT, MSX2, TRIM56, AMH, ENTREP3, DKK1, GPR161, ARAP3, MRGPRF, MRPL22, COPB1, ZBTB46, YIPF4, PTGES3, MAP2K5, CACYBP, PTGER4, AATF, ETV1, BAHCC1, FAM114A1, AJUBA, SRSF8, ARAF, TNRC18, IRAK4, TSEN34, FMR1, BRF2, MAD2L2, SLCO4A1, MSH2, REC8, AGAP3, SAMD9L, SOX9, NEK3, VEGFA, SLC5A6, GEMIN8, ORC2, GOSR1, PAQR7, RUNX1T1, DHX40, TLCD3A, MFN2, PPP4R4, CZIB, GPN1, IRS1, TRMT6, AADAT, TTC39C, RRAGA, NEDD1, PRPF40B, BRIX1, SPAG5, CARD8, SIMC1, ABT1, PGAP4, KCMF1, AARS2, ALDH1B1, FGF2, JCAD, ECI2, EXOSC9, ERF, RGCC, KLF13, APTX, KIF16B, NUSAP1, DISP1, CLCN3, JAK2, CAMKK2, MMS22L, FDX1, RBMS1, CARD10, CACNB3, DHPS, TSN, FAAH, ANKRD44, KLF10, SNX19, SART1, STAMBP, TRIM8, PPP1R18, METTL18, NR1H2, FRMD4B, IGF2BP2, MIP, LEPROTL1, FANCL, CIAPIN1, NAIP, UBE2F, SLC4A1AP, HMBS, GPKOW, UCHL5, NCAPD3, MIPOL1, INTS14, MCM4, BKGD, MKS1, STK10, RUNX1, CCNB1, DBNDD2, LMF2, ZNF512B, ZNF76, ZFP91, DEDD, CARNMT1, AMPD2, TTLL11, RFT1, GPALPP1, SH3GLB1, EFNA5, CCT6A, UBQLN1, TAF5L, LSM1, PRKD3, FRMD6, TRAF2, LSM6, MAD2L1, ORC5, STK16, DUS4L, BTN2A2, ULK2, SMPD2, PWWP3A, CHMP1A, HSPA4, MED6, MRPL39, SLC43A1, MAP3K10, DOCK11, ZNF384, TOMM40, SMIM26, KDM5C, RNF34, WWC2, ZBTB4, DAB2, HAUS5, ACSS1, CCHCR1, RPP21, RAD21, IFI16, ARID2, NBN, PDS5B, TRIP10, TCEA1, AGAP2, CTBP2, PCBD2, DHTKD1, TASP1, CREB3L1, TNS2, ZEB1, KBTBD4, PARP12, MARCHF8, WASHC2A, DLG1, DAXX, NXPE3, FAM53B, COA7, TFAP2A, BBS2, NSL1, SLC22A5, NECAB3, PLEKHG2, NCK2, SUPT16H, CENPI, TMC6, ICAM3, SF3B2, TRMT13, XYLT2, COP1, EIF2B2, ERBB2, UBR5, TVP23C, CLHC1, TENT5B, EXOSC10, CHD4, MMACHC, KRIT1, TRIM69, MIX23, ANKRD36, CDKL1, RWDD1, SH3BP2, ENKD1, TAMM41, RFWD3, PPP2R3B, MYT1, PRKCZ, NT5C, CIPC, KEAP1, SMAD6, IRF2BPL, DNAJC2, RAB29, BBX, ITPRIP, PACSIN3, POLR2J, CAD, PPM1F, ZRSR2, CTDSPL, DPYSL2, AMOTL1, PAFAH2, KDM5D, TRAF5, ZBTB26, AASDHPPT, CENPT, USP39, NARF, TBC1D22B, RASL12, GNL1, DCTPP1, FAM13A, TTF2, HDDC3, PTPN3, OGG1, SPDL1, XPO7, ARCN1, PRKAG2, SRPRB, CMC1, FAXC, TRIM6, TMEM268, CDC7, AKAP7, DEAF1, HSPA14, NACC2, TOP2A, SMYD5, ALG12, DTWD1, PDLIM4, EXOSC8, ECSIT, SMAGP, TRERF1, METTL21A, COPS4, TMEM63A, DENND11, PDCL3, NCBP1, NUP107, VLDLR, SPRYD7, CBR1, LEMD2, CD58, TPCN2, DMAP1, POLR1H, BUB1B, RTN4IP1, GLI1, LIN7B, ZIC1, RNF220, GTF2A2, MCTS2, GABARAPL1, FAM89A, DUSP1, HYKK, MLLT10, WWP2, XPO1, SFT2D2, LZTR1, UFSP2, ZMYM3, KCTD1, CIP2A, ZNF268, DCBLD2, ECD, CBS, DDX10, TRIM7, BCL9L, CHCHD1, COASY, ZNF202, TICAM2, GABPB1, TBCEL, XAF1, RRAGD, SMCO4, ZBTB14, COX15, B3GALT6, GNPDA2, SRC, NTF3, DRC4, INTS10, PSENEN, RACGAP1, PABPN1, PLIN2, UBE2T, CCNI, TPX2, HDHD5, UBE3D, PDE4D, EPB41L4A, BMPR1A, UTP18, NFATC4, VMA12, USP16, DFFA, FAM216A, SH3BP1, ADGRL1, TTC8, PTBP2, FOXO3B, PCGF2, LRRC8C, MRPS23, NKX2-6, FANCC, TRAPPC13, KIAA0753, RCC1L, TMA16, MCMBP, CDC27, ELMOD3, DDX6, CCNH, PWP1, PTGES2, SRF, CREB3L2, NELFA, CDC23, ZNF804A, ZXDB, COQ2, CRMP1, SMARCB1, NAGPA, MLLT6, STK25, MIS18A, THEM6, MMD, EMC3, GCC2, GAR1, POMGNT2, C2CD2, PPP2R5C, ZBTB8A, GPANK1, STC2, RING1, KIF7, NOL4L, CEP162, NDUFS3, NAA25, MIGA1, IFNAR1, SHPRH, UBTF, RABEPK, TCF20, TMEM183A, COPS5, ERAL1, PINK1, GGCT, MND1, CASKIN2, ATP8B3, DNASE1L2, SNRPA1, KCTD20, ST7L, CTDSP1, GLIS2, INO80E, PHC1, PXMP4, SVBP, KANK1, JAG1, SPSB1, CDC14B, DICER1, TEX10, NPAS2, SEMA4D, TRUB2, SMARCD3, DPF1, GATA2, IL6, ZNF182, NIF3L1, POLR2C, PPP1R26, MSRB2, KPNA3, KDM6B, WDR35, TIMM23, NET1, BLTP3A, FILIP1L, CLEC2B, BTF3, MCM8, PLPBP, TSHZ1, MINDY1, LTV1, REPIN1, HLTF, CUL9, CNOT9, KGD4, SERTAD3, FBXL2, VTA1, BDH1, CDC42EP3, ST6GALNAC4, MTIF2, DAB2IP, RGP1, CCNE1, PDE4A, RCHY1, EMP2, RHOT1, MBOAT1, PXDC1, ATP23, TXNL1, GMPS, RMI2, SNUPN, GTF2IRD1, HMX1, SETDB1, SLC1A3, PSMG2, PDE4B, MRPL34, ARPP19, ARMCX5-GPRASP2, MRTO4, NKX2-2, MED30, TOPBP1, RTL6, ZCCHC3, GART, TMBIM1, WDFY2, FOXA2, PPP1CB, CRACD, TEAD3, FANCG, ALKBH2, MECOM, FASTK, CHRAC1, ARHGAP31, UBL4A, RHOU, CMKLR2, MED16, ARHGEF39, ATP8B1, MAU2, YARS2, DXO, TFAP4, NDUFAF5, DHX57, RNF144A, ARHGAP1, FAM174C, SMAD1, LHX6, IFIT3, SMIM15, IVNS1ABP, USP13, TMUB1, CYP51A1, SAPCD1, PFAS, CBX3, U2AF2, SIX5, RANGAP1, ZNF839, KNSTRN, ANAPC10, STARD3NL, PDHX, KPNA5, BTN2A1, VPS29, KIF13A, NECTIN3, MAP2K2, MCUR1, CABLES2, NME6, TVP23C-CDRT4, SLC2A6, DENND2B, NRSN2, ANG, KICS2, ELP6, KIF20A, TGFB1I1, PYM1, TCF3, PKNOX1, KLF11, ABTB1, SPR, UBE2R2, MKKS, ATF1, CDC123, C3orf18, TP53, AP4M1, CDCA3, PRDM11, FOXD2, SF3B1, PALB2, TEFM, MSC, DHX37, NIPSNAP2, XPOT, NAP1L4, HCFC1, HPS4, STEAP1, GFM2, UBE2J1, E2F4, FRA10AC1, MRPL12, LONP1, MRE11, DCLRE1C, CCDC86, ZNF181, CASD1, HOXC10, HSFX1, AIP, ASAP2, VMA21, OSGIN2, TBC1D4
